Paper: PMC3354721
Source: Rummagene, which extracts columns of genes from supplementary tables. Genes are given as human symbols even where the study used another organism, and not in the table's order.

Column: v1.xml-Table_1-Gene
Genes (52): APOA5, B2M, BAG6, BARD1, BMP4, C5, CCR1, CDH1, CDK6, CDKN1C, CMA1, CSMD1, CYBA, CYP17A1, CYSLTR1, DEFA5, EDN3, EPHX2, ERAP1, FANCD2, GADD45B, HLA-A, HLA-B, HLA-DQA1, IL12A, IL20, IL4R, IRAK1, MDM2, MIF, MPO, MUC1, NFKB1, NFKBIA, NOS2, NOTCH4, NRIP1, PMS2, PON2, PPARGC1A, PSEN1, PSMD9, PSORS1C1, PTGDR, PTGER1, RAD52, SLC23A1, SMAD1, TCERG1, TLR4, TNFSF14, TNMD
